Paper: PMC5855724
Gene lists read by software from the paper's tables and supplementary files (Rummagene). Names were converted to human gene symbols, whatever the organism studied; row order is not kept.

Column: ijms-19-00502.nxml--Gene_A
Caption: hydroxylase (TET3-DGUOK, and TET3-C3ORF78), 5_3_ORF chromatin modifier (MANF-SETD2) and histone demethylase_5_3_ORF chromatin modifier (USP22-MYO19) (**Table 2**)  Fusion Gene Transcripts involving Chromatin Modifier Genes in Breast CancerANO2DTX1RBBP7PVRL4SETD2RCOR1KDM5ACDH23NSD1DNM2NINJ2CLIP2DOCK2NUBP1EP300KPNA6SMARCA5DGUOKMYO19UHRF1APOMTRDNTHBS3C2orf78ZNF346YTHDF2PKP4RHODEIF2B3ZNF500
Genes (27): USP21, MANF, NSD1, CHD4, TRAF3, HDAC1, CTPS2, SETDB1, HDAC2, SMARCA4, ARID1A, SCMH1, KDM2A, WNK1, XPC, KMT2C, CDH23, MBD2, TET3, USP22, CREBBP, B4GALT7, MYSM1, KDM4B, TBC1D9, ARHGEF17, KDM5A

Column: ijms-19-00502.nxml--Gene_B
Genes (30): DGUOK, DTX1, EIF2B3, ZNF346, EP300, DNM2, NSD1, MYO19, NUBP1, RCOR1, CDH23, THBS3, KPNA6, TRDN, KDM5A, NECTIN4, RHOD, CLIP2, NINJ2, SMARCA5, RBBP7, DOCK2, APOM, PKP4, UHRF1, SETD2, ZNF500, YTHDF2, C2orf78, ANO2

Column: ijms-19-00502.nxml--TSG
Genes (6): ASXL1, ARID1A, AXIN1, CASP8, TSC2, CDH1
